Source: Rummagene, which extracts columns of genes from supplementary tables. Genes are given as human symbols even where the study used another organism, and not in the table's order.

Genes (1150): ABCB8 ABCF3 ACAA1 ACACB ACADL ACADS ACBD3 ACE2 ACHE ACLY ACOT11 ACOX1 ACOXL ACSL4 ACSM3 ACTL6A ACTN2 ADAM17 ADAMTSL2 ADCY1 ADCY2 ADGRB3 ADGRL1 ADH5 ADH6 ADH7 ADORA1 ADPGK ADRA1A ADSL AFF4 AFM AGFG1 AGMAT AGTPBP1 AGTR2 AHCYL1 AJAP1 AKAP1 AKR1C1 AKR1C2 AKR1C3 AKR1D1 AKR7A3 ALDH2 ALDH6A1 ALOX5 ANGPT1 ANGPTL7 ANKMY1 ANKRD17 ANKRD55 ANO3 ANP32E ANXA10 ANXA2 AP2A2 AP2S1 AP3B2 AP3S1 APBB1 APC APLP2 APOE APOF APP AQP8 AR ARHGAP1 ARHGAP26 ARHGAP28 ARHGAP45 ARHGDIA ARL4C ARL6IP4 ARMC9 ARRB1 ASIC3 ASMT ASPA ASPM ASS1 ASTN2 ASXL1 ATAD2 ATF7IP ATG13 ATG4A ATM ATP10B ATP13A3 ATP2B3 ATP2C2 ATP6V0C ATP6V0E1 ATP6V1B1 ATP8A1 ATP8B3 ATXN1 ATXN2L ATXN3 AURKA B3GNT3 B4GALT6 B9D1 BAALC BAZ2A BBOX1 BBS9 BCAT1 BCKDHB BDH2 BDKRB1 BIRC5 BLVRA BOK BORCS8-MEF2B BRD3OS BTNL2 BUB1B C1QTNF1 C1R C1RL C1orf56 C5orf22 C7 C8A C9 CA1 CABP1 CABP2 CACFD1 CACNA1C CACYBP CADM1 CALML5 CALU CAMSAP2 CANT1 CANX CAP2 CAPN5 CARD10 CASP6 CAST CBR3 CBR4 CBX1 CCDC14 CCDC170 CCDC57 CCDC88C CCL13 CCL20 CCNA2 CCNB1 CCNB2 CCND2 CCNT2 CCPG1 CCT3 CCT4 CCT5 CCT6A CD1D CD28 CD4 CD58 CD5L CD7 CDC14A CDC14B CDC20 CDC23 CDC27 CDC37L1 CDCP1 CDH7 CDHR2 CDK1 CDK4 CDKN2C CDKN3 CELA3B CENPF CENPU CEP104 CEP295 CERS4 CETP CFAP410 CFAP44 CFAP74 CFL1 CFP CHN2 CHST1 CHST4 CIB2 CIDEB CKAP2 CKAP4 CKAP5 CKS1B CKS2 CLCF1 CLCN3 CLDN3 CLEC1B CLEC4M CLIC1 CLN5 CLPX CNGA3 CNIH3 CNIH4 CNMD CNTN5 CNTRL COG2 COL4A1 COL4A3 COL4A6 COL7A1 COL9A3 COQ8B CPEB1 CPEB3 CPSF6 CRHBP CRYBB1 CRYBB2 CRYZL1 CSAD CSE1L CSH2 CSHL1 CST8 CSTB CSTPP1 CTAG1B CTAGE9 CTH CTNNA1 CTSG CTSH CXCL10 CXCL12 CXCL14 CXCL2 CXCL5 CXCR1 CXXC1 CYB5R2 CYBRD1 CYP1A2 CYP26A1 CYP2A6 CYP2B6 CYP2C19 CYP2C9 CYP39A1 CYP3A4 CYP3A43 CYP4A11 DAP3 DBF4 DBH DBP DCAF10 DCAKD DCN DCTN1 DDX39A DDX4 DENND4A DERL2 DESI2 DHRS2 DHX9 DIMT1 DKC1 DLG1 DLG5 DLGAP5 DMXL2 DNAJB12 DNAJB4 DNAJB6 DNAJC2 DNAJC8 DNAJC9 DNASE1L2 DNASE1L3 DNPEP DNPH1 DOCK3 DOLPP1 DPT DRC3 DRD2 DRG1 DROSHA DTL DTNB DTX3 DTYMK DUSP12 DXO DYNLL1 DYNLRB1 DYRK4 DZANK1 EBAG9 EBNA1BP2 ECHDC2 ECM1 ECT2 EDA EDAR EDDM3A EEF1A1 EEF1E1 EGR1 EHD1 EHMT2 EID1 EIF2D EIF4B ELF1 ELOC ELOVL1 ELP5 ENAH ENOX2 ENTREP3 EPB41L4B EPHX2 EPO EPRS1 EPS15L1 ERC1 ERI2 ERP44 ESR1 ETFDH ETV2 EXOC6B EXOC7 EZH2 F11 FAHD2A FAM111A FAM120A FAM13A FAM149A FAM174B FAM204A FANCI FBL FBLN2 FBP1 FCN2 FCN3 FDPS FEN1 FES FGF18 FGF3 FGF4 FGFR1 FLG FNDC11 FOLH1 FOS FOSB FOXJ3 FOXM1 FOXP3 FRZB FTCD FYN FZD5 FZD9 GABARAPL1 GADD45A GAN GATA4 GBA3 GCC2 GCDH GCFC2 GCGR GCH1 GCKR GCM2 GEMIN4 GFRA3 GGA3 GGT5 GHR GINS1 GJA4 GJB5 GLB1L2 GLE1 GLI2 GLIPR1 GLRX5 GLS2 GLYAT GMFB GMNN GMPS GNA11 GNAO1 GNE GNL3L GNPAT GOLGA2 GOLPH3L GP2 GPC3 GPD1 GPM6A GPR25 GRAMD1C GRAP GRAP2 GRHPR GRIK5 GRIN2C GRM3 GRM8 GRSF1 GSK3A GSTZ1 GTF2F2 GTF3C2 GTPBP4 GUCA1A GYS2 H2AX H2AZ1 H2AZ2 H2BC17 H3C3 HAAO HAMP HAO2 HAP1 HDC HDGFL3 HEATR1 HESX1 HFE HGF HGFAC HIF3A HLA-DOA HLA-DQB2 HLA-DRB4 HLTF HMGB2 HMGCL HMGN4 HMHB1 HMMR HNF1A HNF4G HNRNPA3 HNRNPDL HNRNPU HOXA1 HOXB6 HOXC10 HSDL2 HSP90AB1 HSPA4 ICAM1 ID1 IDH1 IDH2 IER2 IFNA5 IFRD2 IGF1 IGF1R IGFALS IGFBP3 IGFLR1 IGHMBP2 IKBKB IL12A IL15RA IL18 IL1RAP IL6ST ILF2 INHA INO80B INSRR INTS5 INTS6 INTS7 INTS8 IRAK1 IRF6 ISG20L2 IST1 ITGA6 ITGB3BP ITIH4 ITPKB ITPR3 IVD JPT1 JRK JUND KANK1 KATNIP KAZN KBTBD11 KCNJ12 KCNN2 KCNQ2 KCTD12 KDM4A KDM5A KDM5C KDM8 KIF18B KIF1B KIF20A KIF4A KLF12 KLHDC3 KLHL22 KLHL24 KLK10 KLKB1 KMO KPNA2 KRIT1 KRT3 KRT36 KRT76 KRT8 KRT86 LAMC1 LAPTM4B LARP4B LBR LCAT LCE2B LCOR LDB1 LDLR LGR4 LHX2 LILRB5 LIPE LITAF LMNA LONP2 LPA LPCAT3 LPGAT1 LRRC2 LSM4 LTB LTB4R LY6E LYRM4 LYVE1 MACROH2A1 MAD2L1 MAGEB1 MAGEC3 MAML3 MAN1C1 MAP1LC3B MAPK1 MAPK14 MAPK9 MAPRE1 MARCO MARK1 MASP2 MAT1A MAX MCF2L MCM2 MCM3 MCM4 MCM5 MCM6 MCM7 MDFIC MDK MEA1 MEAK7 MED13L MED6 MELK METTL13 METTL5 MFAP3L MFAP5 MGAT5 MIA3 MICAL2 MICB MINPP1 MLC1 MMP16 MMP24 MMP7 MOBP MORC1 MOSPD3 MPZL1 MRPL9 MRPS14 MSH2 MSH6 MSR1 MSX2 MT1E MT1F MT1G MT1H MT1HL1 MT1M MT1X MT2A MTBP MTF2 MTG1 MTHFD1 MTHFS MX2 MYEF2 MYH8 MYL10 N4BP1 N4BP2L1 NAA11 NAAA NAT1 NAT2 NCAM1 NCAPG NCAPG2 NDC80 NDP NDRG2 NDUFB1 NDUFB6 NEDD4 NEFH NEK2 NELFE NEU1 NEUROG3 NFKB2 NGFR NID1 NKX2-5 NKX2-8 NLE1 NME1 NME8 NMRK1 NMRK2 NMT2 NOL7 NOP14 NOP16 NOS3 NOTCH3 NOTCH4 NPC1 NPM1 NPRL3 NPY1R NR1I2 NR2C1 NRAS NRG1 NSD2 NSF NSL1 NTF3 NUMB NUP107 NUP133 NUP155 NUP188 NUP205 NUP210 NUP37 NUP62 NUSAP1 NVL NXPE3 NXPH4 OAS2 OGDHL OGFR OLA1 OLFM1 OLFML3 OMP OR1A1 OR1D5 OR3A1 OR7C1 OS9 OSBPL8 OSGEP OSM P2RX3 PACSIN3 PADI3 PAFAH1B1 PAK2 PAM PAMR1 PARK7 PARP1 PAX8 PAX9 PBK PBLD PCIF1 PCLAF PCM1 PCMT1 PCNA PCNX2 PCSK7 PCYT1A PDCD5 PDE2A PDE6C PDLIM4 PDLIM5 PEA15 PEF1 PEG3 PER1 PFDN4 PHACTR2 PHF3 PHKG2 PHTF2 PIAS1 PIAS4 PICALM PIGA PIGC PIK3CB PIP5K1B PKLR PLAC8 PLAGL1 PLCB1 PLCH1 PLEK PLS3 PLVAP PMS2 PNLIPRP2 PNMT PNN POFUT1 POFUT2 POLB POLL POLR2K POLR3C POLRMT POM121 POP4 POU2F2 PPIA PPIG PPP1R37 PPP1R3A PPP2R3A PPP2R3B PPP4R2 PPP4R4 PRC1 PRICKLE4 PRIM1 PRKAG2 PRKAR2A PRKDC PRKX PRMT3 PROCR PRORP PROZ PRPH2 PRR15L PSAP PSMA6 PSMB4 PSMD1 PSMD10 PSMD14 PSMD4 PSME3 PSORS1C1 PSPH PSPN PTCH1 PTGES3 PTGS1 PTH1R PTPA PTPN11 PTPN12 PTPRR PTTG1 PURA PUS7 PVR QSOX1 QTMAN RAB11FIP3 RAB25 RAB2A RAB33A RAB3A RAB3GAP2 RAB6A RABEPK RABIF RACGAP1 RAD21 RAD51AP1 RAD51D RAD52 RAG2 RALGPS1 RAN RANBP17 RANBP3 RBM12 RBM25 RBM34 RCAN1 RCAN3 RCHY1 RCL1 RCN2 RDH16 RDH5 REG1B RET RETREG1 RFC1 RFC3 RFC4 RFX5 RGL2 RGS16 RGS3 RHEB RHOH RHOT2 RIN2 RNASEH2A RND3 RNF125 RNF32 RNGTT ROBO1 ROBO3 RPL27A RPL30 RPL38 RPN2 RPS10 RPS6KC1 RRAGB RRM1 RRM2 RRP15 RSAD1 RSRC2 RUNX1 S100A9 SAC3D1 SAE1 SAFB2 SAP130 SARDH SARS2 SCAMP3 SCLY SCN11A SCN8A SCNM1 SDHAF1 SEC61G SEMA3B SENP5 SERPINB13 SERTAD2 SETX SF3B4 SGPL1 SH2B1 SH2D1A SHOX2 SIGIRR SIGMAR1 SIPA1L1 SIRT1 SKAP1 SLAMF1 SLBP SLC12A4 SLC16A1 SLC1A2 SLC20A1 SLC22A1 SLC22A3 SLC22A8 SLC23A2 SLC24A3 SLC25A36 SLC27A5 SLC28A1 SLC35A5 SLC35D1 SLC35F2 SLC35F6 SLC4A4 SLC5A5 SLC61A1 SLC67A1 SLC6A13 SLC6A2 SLC7A1 SLC7A8 SLCO1B3 SLCO1C1 SLIT3 SMAD2 SMAD6 SMARCC1 SMARCD1 SMC4 SMPD1 SMUG1 SMURF1 SMYD3 SNAPC1 SNCG SNIP1 SNRNP35 SNRPB SNRPC SNRPD1 SNRPD2 SNRPE SNRPG SNRPN SNX27 SNX4 SNX5 SORL1 SOS1 SOS2 SP2 SPARC SPATA6L SPDL1 SPIN1 SPINT1 SPRY1 SPX SQLE SRC SRD5A2 SRGAP3 SRPK2 SRPX SRRD SRRT SRSF7 SS18 SSH3 SSR1 SSR2 ST14 ST3GAL6 STAB2 STAM STARD5 STEAP3 STIP1 STMN1 STOML2 STRADA STS SUB1 SUCO SV2A SYCP1 SYNCRIP SYNE1 TACC3 TAF13 TAF9 TANK TARBP1 TASOR TAT TBC1D2B TBCE TBL1Y TBXA2R TCF4 TCIM TEAD4 TECR TFF3 TGFA TGFB2 THPO THRA TIA1 TKTL1 TM6SF1 TMEM106C TMEM131L TMEM147 TMEM209 TMEM258 TMEM267 TMEM51 TMPRSS11D TMPRSS15 TMPRSS5 TNFAIP1 TNFAIP8 TNNI3 TNNI3K TNS2 TOB2 TOP1 TOP2A TOP3A TOX TP53BP2 TPP2 TPX2 TRA TRADD TRH TRIM2 TRIM23 TRIM3 TRIM37 TRIM38 TRIM5 TRIO TRPM1 TSHB TSHR TTC13 TTC3 TTK TUB TUBA1B TUBA1C TUBAL3 TUBG1 TUBGCP4 TUSC3 TUT4 TWSG1 TXNDC9 TXNL4A TXNRD1 TYMS UAP1L1 UBA2 UBAP2L UBE2Q1 UBR2 UCK2 UFC1 ULK2 USP1 USP10 USP4 UTP14C UTP18 UTP25 VAMP1 VBP1 VCL VIPR1 VIPR2 VPS26C VPS45 VPS72 WARS1 WASHC5 WIPF2 WNK1 WNT2B WT1 WWOX XBP1 XPO1 XPOT XRCC6 YOD1 ZBTB3 ZBTB40 ZBTB43 ZBTB5 ZCCHC4 ZDHHC14 ZDHHC4 ZEB1 ZFP36 ZFTA ZGPAT ZMIZ2 ZMYM2 ZMYND11 ZNF12 ZNF154 ZNF174 ZNF207 ZNF221 ZNF224 ZNF710 ZNF750 ZNF75D ZWINT
Column: jcav10p2520s7.xlsx-DEGs_in_GSE14520-ABCA8
Caption: Supplementary table 6  Click here for additional data file

Genes (777): ABCC5 ABCG2 ABHD3 ACACA ACIN1 ACSL3 ACTB ACTG1 ACTR2 ADA2 ADAM17 ADAMTS19 ADD1 ADGRL2 ADIPOR1 AGO3 AGPAT1 AGPS AHNAK AKIRIN1 ALDH1A1 AMMECR1L ANAPC16 ANKRD28 ANP32B ANXA1 AP1G1 AP2A1 AP3B1 AP3M1 APLP2 APOL2 APP ARF1 ARF4 ARHGAP35 ARHGAP5 ARHGEF18 ARID1A ARIH2 ARNT ASPH ASXL2 ASXL3 ATAD5 ATF2 ATF4 ATL2 ATOSA ATP1A1 ATP2A2 ATP5PB ATP6V1E1 ATP6V1G1 ATP7A ATXN1 B3GNT5 B4GALT2 B4GALT5 BAG3 BAZ2A BBC3 BCAR1 BCAT1 BCL2L11 BCL2L2 BCOR BICD2 BIRC3 BIRC6 BMAL2 BMF BMI1 BMPR2 BNIP3L BRAP BRD1 BRK1 BRWD1 BUB1B BZW2 C18orf32 C1orf198 C1orf35 C6orf89 CABYR CAD CAND1 CANX CASP3 CAV2 CAVIN3 CBFB CCDC142 CCN1 CCND1 CCND2 CCNJ CCSER1 CCT3 CCT5 CD164 CDC25C CDC27 CDH2 CDK1 CDK2AP1 CDK5R1 CDK6 CDKN1B CDKN1C CDKN2B CDS2 CDV3 CENPT CEP350 CERS2 CHCHD2 CHD3 CHST3 CHSY1 CLASP1 CLCN3 CLDN11 CLDND1 CLIC1 CLN8 CLP1 CMBL CNN2 CNNM4 CNOT1 CNOT9 CNRIP1 COPA CORO1A CORO1C COX15 CPD CPSF6 CREBL2 CREBZF CRKL CROT CS CSNK2A1 CSRNP2 CSTF2T CTCF CTDSPL CTDSPL2 CTNNB1 CTPS2 CUL3 CUL4A CYBB CYP1B1 DAB2IP DBN1 DCAF7 DCTN5 DCUN1D1 DDAH1 DDIT4 DDX17 DDX20 DDX3Y DEK DENR DGKE DHX15 DHX8 DICER1 DIRAS1 DKK2 DNAJC10 DNMT3A DPH2 DPP8 DPYSL2 DST DSTYK DUSP19 DVL2 DYNC1H1 DYNC2I2 DYNLT2B DYRK1A DYRK2 E2F3 EAF1 ECPAS EEF1A1 EEF1D EFNA1 EHD2 EIF1 EIF2AK1 EIF4G3 EIF5A2 ELAVL2 ELF1 ELK4 ENTPD1 EPM2A ERBB3 ERC1 ERC2 ERCC4 ERO1B ESR1 ETS1 ETS2 ETV3 ETV5 EVL FAABTP FAF2 FAM168B FAM222B FAM53B FARSA FBN3 FBXO28 FBXO3 FERMT2 FERMT3 FGF2 FICD FLNA FMR1 FNDC3A FNDC3B FNIP2 FOS FOXC1 FOXO3 FOXP1 FRAT2 FRK FRS2 FSCN1 FUS FUT8 G3BP1 GALNT3 GATAD2B GCN1 GEN1 GGCT GID8 GJA1 GLYR1 GMNN GNAI2 GNB1 GNS GOSR1 GPR107 GPX1 GSE1 GTF2B GTF2E1 GTF2H1 H2AC20 H2AC4 H2AC6 H3-3B H3C1 H3C11 H3C12 H3C13 H3C14 H3C15 H3C2 H3C3 H3C4 H3C6 HADHA HAPSTR1 HDAC2 HDGF HDLBP HECTD1 HECTD2 HEG1 HELLS HERC2 HES4 HIPK1 HIPK3 HIVEP1 HMG20A HMGB2 HMGXB4 HNRNPA0 HNRNPA1 HNRNPA2B1 HNRNPD HOOK3 HOXA10 HOXB7 HOXC10 HSP90B1 HSPA1A HSPA1B HYCC2 HYOU1 ICAM1 IFRD1 INSIG1 IPO11 IQCE IQCJ-SCHIP1 IRGQ ISCA1 ITGA8 ITGB8 JAK3 KARS1 KCNAB3 KCTD12 KDM5B KHSRP KIAA0040 KIF16B KIF3B KIT KLF9 KLHL15 KLHL24 KLHL8 KMT2C KMT5B KPNA1 KPNA2 KPNA6 LAMC1 LAMTOR5 LARP4 LARP4B LDHA LDHB LEPROT LHFPL2 LIFR LIMS1 LIN7C LMBR1 LNPEP LRP6 LRSAM1 LSM14A LTBP2 LYRM4 LYSMD1 MAML1 MAP3K10 MAP3K4 MARK1 MARVELD1 MBD3 MBNL1 MCEE MDFIC MDM2 MEGF9 MEOX2 MESD METTL17 METTL2B MEX3A MFAP3 MFF MFN2 MGAT2 MIA3 MIDEAS MIDN MIEN1 MIER3 MKI67 MLEC MLLT6 MME MMGT1 MMRN1 MORF4L1 MPZL1 MRPL19 MSH6 MSN MTA3 MTERF4 MTF1 MTOR MXD1 MYBL1 MYH9 MYLIP MYO10 MYOF NABP2 NACC2 NAPA NAPEPLD NDFIP1 NDUFA1 NDUFB5 NDUFS1 NDUFV3 NFATC3 NFYA NFYB NFYC NGRN NHLRC3 NHSL1 NKRF NKTR NLK NME2 NMT1 NOL11 NOP58 NPTN NR2C2AP NRP1 NSD1 NT5DC2 NUCLEOLIN NUF2 NUFIP2 NUP205 NUP210 NUP43 NUP58 NUP88 NUP93 OBI1 ODC1 ORMDL3 OSBPL8 OSTM1 OXR1 PABPC1 PABPC3 PAFAH1B2 PAIP2 PALB2 PANK3 PAQR4 PARK7 PCDHGA4 PDE7B PDE8B PDGFD PDS5A PEAR1 PEG10 PELO PER2 PEX1 PEX19 PFDN6 PGBD4 PGK1 PHACTR4 PHC2 PHF10 PHF12 PHF21A PIN4 PITPNA PITPNM1 PKIA PKM PLIN3 PLOD2 PLP2 PLS3 PLXND1 POFUT1 POGZ POLG POU3F2 PPAT PPFIA1 PPIA PPP1R15A PPP1R15B PPP1R2 PPP2CB PPP2R1A PPP2R2A PPP3CA PPP4R2 PPP6C PRDM16 PRELID1 PRKAA2 PRKAB2 PRMT2IP PRR14L PSMB5 PSMD12 PSMD4 PTBP3 PTCD3 PTEN PTPN11 PTPRE PTPRF PTPRJ PTPRM PURB PXN QKI QSER1 RAB11FIP2 RAB1A RAB5B RAB5C RACGAP1 RAF1 RANBP2 RAPH1 RASEF RBBP7 RBM17 RBM28 RBM3 RBM39 RBM6 RBPJ RC3H1 RC3H2 RCHY1 RCN2 RCSD1 RELT RETREG3 REV3L RFESD RGMB RHOA RIF1 RNF20 RNF24 RNF26 RNF4 RNF44 RPL15 RPL21 RPLP0 RPS24 RPS7 RREB1 SACK1D SAPCD2 SAR1A SATB1 SCARB2 SCD SDC1 SDC2 SDCBP SEC23A SEC24B SECISBP2L SEH1L SELE SEMA6D SEPHS1 SERBP1 SERINC1 SESN2 SESN3 SETD1B SETD5 SF1 SF3B3 SF3B6 SFT2D2 SFT2D3 SGPL1 SGTA SHLD2 SIX1 SKI SKIC8 SLAMF6 SLC20A1 SLC25A36 SLC25A44 SLC30A1 SLC35F6 SLC38A1 SLC39A6 SLC40A1 SLC44A1 SLC6A9 SLC71A1 SLC7A11 SLC7A6 SMARCA5 SMC1A SMCHD1 SNAP23 SNTB2 SPAG5 SPARC SPATS2L SPRY4 SPRYD3 SQSTM1 SREBF2 SRP68 SRSF2 SSR3 SSU72 STAMBP STC1 STK39 STMN1 STX3 SUCLG1 SUN2 SUPT16H TAF3 TAF6L TAOK1 TAX1BP1 TBK1 TBL1XR1 TCEAL1 TCF12 TCF3 TCF4 TENT5A TET2 TFAP2A TFG TFRC THBS1 TIAM1 TIAM2 TIMP3 TIPARP TLE3 TLE4 TMBIM6 TMCC1 TMED5 TMED7 TMED7-TICAM2 TMEM127 TMEM168 TMEM201 TMEM245 TMEM248 TMEM59 TMEM64 TMOD3 TNFSF10 TNIP1 TNKS2 TOB2 TOMM20 TOPORS TOR1AIP1 TP53 TPD52L2 TRAF4 TRAM1 TRIM28 TRIM33 TRIM35 TRIM5 TRIM71 TRIP12 TRMO TRPC3 TRPS1 TSC22D2 TSC22D3 TSN TSPAN13 TSPAN17 TUB TUBA1C TXLNA TXLNG UBC UBE2D1 UBE2J1 UBE2J2 UBE2N UBE4A UBN2 UBQLN2 UBR4 UBTD2 UBXN2B UGCG UHRF1 ULK3 UNC13B UQCR10 USP18 USP28 USP34 USP36 UTP14A UTP6 VAPB VCAN VCP VEZF1 VGLL4 VPS13A VPS53 WAPL WDR6 WDR82 WEE1 WSB2 WWTR1 XRCC6 YES1 YOD1 YPEL3 YWHAB YWHAE YWHAG YY1 ZBTB10 ZBTB18 ZBTB33 ZBTB35 ZBTB37 ZBTB44 ZBTB5 ZBTB7A ZC3H11A ZC3H15 ZC3H7B ZCCHC14 ZCCHC24 ZEB2 ZFAND3 ZFHX3 ZFP36L2 ZFYVE16 ZIK1 ZKSCAN8 ZNF106 ZNF197 ZNF226 ZNF227 ZNF275 ZNF292 ZNF35 ZNF367 ZNF460 ZNF510 ZNF571 ZNF616 ZNF629 ZNF638 ZNF652 ZNF681 ZNF711 ZNF749 ZNF91 ZSWIM6 ZYX
Column: jcav10p2520s2.xlsx-total_validated_1577_genes-DDX3X
Caption: Supplementary table 1  Click here for additional data file

Genes (702): ABHD10 ABHD3 ACACA ACTB ACTG1 ACVR2B ADAM17 ADAMTS19 ADIPOR1 AGFG2 AGO3 AHSA1 ALDH1A1 ALG3 ALPK3 ANAPC16 ANKRD12 ANP32B ANXA1 AP1B1 AP1G1 AP3M1 APLP2 APP ARF1 ARF4 ARID1A ARL6IP1 ARNT ASPH ASXL3 ATF2 ATF4 ATF5 ATL3 ATOSA ATP11B ATP7A ATP7B ATXN1 AUTS2 B3GALNT2 BACE2 BAG3 BAG6 BBC3 BCL2L11 BCOR BICD2 BIRC3 BIRC6 BMF BMI1 BMPR2 BPTF BRD2 BRIX1 BRK1 BRWD1 BTBD7 BTG2 BUB1B C18orf32 C1orf35 C6orf89 CABYR CAND1 CANX CAPRIN1 CASC3 CASP3 CAST CAV2 CBFB CCDC47 CCN1 CCNJ CCSER1 CCT5 CD164 CD4 CD81 CDC27 CDH2 CDK1 CDK18 CDK5R1 CDK6 CDKL5 CDKN1B CDKN1C CDKN2AIP CDS2 CDV3 CEBPD CELSR2 CEP170 CEP250 CERS2 CHORDC1 CHSY1 CIAPIN1 CILK1 CKAP2 CLCN3 CLDN11 CLDND1 CLIC4 CMBL CNNM4 CNOT9 COIL COL5A2 COPA COPZ1 CORO1A CORO1C COX15 CPSF6 CREBL2 CSNK1G1 CSNK2A1 CSTF2T CTCF CTNNB1 CTTN CUL3 CYP1B1 DAG1 DAXX DAZAP1 DBN1 DBNL DCAF7 DCN DCUN1D1 DDIT4 DDX20 DDX21 DDX3X DDX3Y DDX6 DEGS1 DEK DHX8 DICER1 DIRAS1 DKC1 DMWD DPP8 DPYSL2 DST DYRK1A E2F3 EAF1 ECPAS EEF1D EEF2 EIF1 EIF1AD EIF2S1 EIF3B EIF3E EIF3I EIF4EBP2 EIF4G3 EIF5A2 ELF1 ELOB ENO1 ENTPD1 EPB41L2 EPM2A ERCC4 ERLIN1 ESF1 ESR1 ETNK1 ETS1 ETS2 ETV3 EXOSC1 EXOSC10 EZR FAABTP FAF2 FAM168B FAM199X FAM222B FAM53B FAM53C FASN FAT1 FBXO21 FBXO3 FBXW2 FERMT2 FICD FLNA FLT1 FNDC3A FNDC3B FNIP2 FOS FOXC1 FOXN2 FOXO3 FPGS FRK FRS2 FUBP1 G3BP1 GALNT3 GANAB GCN1 GDI1 GDI2 GGCT GJA1 GLO1 GMNN GNAI2 GNB4 GNG12 GNS GRB10 GSE1 GTF2B GTF2H1 GTF3C5 H1-10 HAPSTR1 HCFC1 HDGF HDLBP HECTD1 HECTD2 HEG1 HERC4 HES1 HES4 HEXIM1 HIPK1 HIPK2 HIPK3 HMGA1 HMGB2 HMGCS1 HNRNPA0 HNRNPA2B1 HNRNPD HNRNPF HNRNPH1 HNRNPU HOOK3 HOXA13 HOXA9 HOXB7 HSP90AA1 HSPA14 HSPA5 HSPA8 HTRA2 HUWE1 HYCC2 HYOU1 IARS1 ICAM1 IFIT2 IGFBP4 ILK IPO5 IQCJ-SCHIP1 IRAK1 IRGQ IRS4 ITGA8 JAK3 JTB KARS1 KCNAB3 KCTD12 KDELR2 KIF3B KIF4A KIF5C KIT KITLG KLHL27 KMT2C KMT2D KMT5B KPNA2 KPNA4 KPNA6 KPNB1 LARP4B LDHA LEPROT LGALS3BP LHFPL2 LIFR LIN7C LNPEP LPCAT1 LRP10 LRSAM1 LTAP1 LYN LYSMD1 MACF1 MAGED1 MAML1 MAP1B MAP3K4 MARK1 MAZ MBNL1 MCM3 MCM3AP MCM7 MDH2 MDM2 MDN1 MEA1 MESD METAP2 METTL2B MEX3A MFAP3 MGAT4B MIA3 MIDN MIER3 MIGA1 MINK1 MKI67 MLEC MME MMGT1 MMP1 MOB1A MORF4L1 MRPL19 MTA2 MTERF4 MTF1 MTRFR MYBL1 MYC MYLIP NACC2 NAPEPLD NARS1 NCAPD2 NEK7 NFATC3 NFIC NFYB NHLRC3 NKRF NKTR NOAZFP NOLC1 NOTCH2 NR2C2AP NRP1 NSD1 NSMF NUCKS1 NUF2 NUP43 NUP58 NUP88 NUP93 OAT OAZ2 OBI1 OLA1 ORMDL3 OSBPL8 OSTM1 OTOG OXR1 P2RX4 PABPC1 PABPC3 PACS2 PAFAH1B2 PAIP2 PAN2 PANK3 PARK7 PBX2 PCBP2 PCNT PDGFD PDXDC1 PEBP1 PER2 PFAS PFDN6 PFN1 PGBD4 PHACTR4 PHC2 PHF1 PHF10 PIGQ PIN4 PIP5K1A PKM PKP2 PLEKHA3 PLXNB2 PMP22 POFUT1 POFUT3 POLD2 POLE POLR2A POM121 PPP1R15A PPP1R2 PPP2CB PPP2R1A PPP2R2A PPP4R2 PPP6C PPRC1 PRDX4 PRELID1 PRICKLE4 PRKAA2 PRKAB2 PRPS1 PRRC2A PRRG1 PSIP1 PSMC4 PSMD12 PSME3 PTBP3 PTEN PTPRJ PTPRM QKI QSER1 RAB11FIP2 RAB1A RAB5B RAI14 RAP1GAP2 RAPH1 RARS2 RASEF RASSF3 RBBP7 RBFOX2 RBM10 RBM15B RBM17 RBM4 RBMS1 RC3H2 RCHY1 RCSD1 RECK RELT RETREG3 REV3L RFC1 RFX7 RGMB RNF10 RNF19A RNF24 RNF4 RNF44 RO60 RPL12 RPL41 RPL8 RPRD2 RPS14 RPS17 RPS2 RREB1 RRP12 SACK1D SART1 SATB1 SCAF8 SCARB2 SCD SDC1 SDC2 SDCBP SDHA SEC23A SEC24B SEC24C SECISBP2L SEH1L SELE SEMA6D SERBP1 SERINC1 SERINC3 SERTAD2 SERTAD4 SESN2 SESN3 SETD1B SF3B3 SF3B6 SFT2D2 SFXN1 SGPL1 SGTB SHLD2 SIX1 SKIC2 SLAMF6 SLC16A6 SLC20A1 SLC25A10 SLC25A36 SLC30A1 SLC35A2 SLC35D1 SLC35F6 SLC37A4 SLC39A6 SLC39A9 SLC40A1 SLC44A1 SLC4A7 SLC6A9 SLF2 SMARCA4 SMARCA5 SNAP23 SNRPB SNRPD1 SNX4 SOD2 SON SORT1 SP2 SPAG9 SPARC SPATS2L SPTBN2 SQSTM1 SRRM2 SRSF2 SS18 SSR3 STAMBP STAT5A STC1 STK39 STMN1 STRN STX3 SUN2 SUPT16H SV2A TAB3 TACC1 TAF3 TAF6L TAOK1 TATDN2 TCEAL1 TCERG1 TCF12 TCOF1 TENT5A TET2 TEX10 TFAP2A TFG THBS1 THOP1 TIAM2 TIMP2 TIMP3 TIPARP TLE3 TLK1 TLN1 TMBIM6 TMED7 TMED7-TICAM2 TMEM127 TMEM245 TMEM248 TMEM59 TMEM64 TMOD3 TNFSF10 TNKS2 TNPO2 TNRC18 TNRC6B TOM1 TOP1 TOP3A TP53 TP53INP1 TPCN1 TPD52 TPM2 TRAM1 TRAP1 TRIM32 TRIM33 TRIM35 TRIM71 TRMO TRPS1 TSC22D3 TSPAN13 TUB TXLNA TXLNG TXN UBA1 UBA3 UBE2D1 UBE2J1 UBE2J2 UBE3C UBE4A UBIAD1 UBN2 UBR4 UBTD2 UBXN2B UGCG ULK3 UNC5C UROD USP15 USP8 USP9X VAPB VCAN VCL VCP VEZF1 VPS16 WASF2 WDR6 WDR75 WDR82 WEE1 WSB2 XBP1 XPO6 XRN1 YES1 YOD1 YWHAG YWHAH ZBTB10 ZBTB33 ZBTB35 ZBTB5 ZC3H11A ZC3H15 ZCCHC14 ZCCHC24 ZCCHC9 ZEB2 ZFAND6 ZFHX3 ZFP36L1 ZFP36L2 ZFR ZFYVE9 ZMYND11 ZNF121 ZNF226 ZNF227 ZNF367 ZNF451 ZNF460 ZNF510 ZNF616 ZNF629 ZNF638 ZNF708 ZNF711 ZNF749 ZNF76 ZNF91 ZRANB1 ZSWIM6 ZW10
Column: jcav10p2520s2.xlsx-total_validated_1577_genes-ZFYVE16
Caption: Supplementary table 1  Click here for additional data file

Genes (1077): ABCC5 ABCG2 ABHD10 ABHD3 ACACA ACIN1 ACSL3 ACTB ACTG1 ACTR2 ACVR2B ADA2 ADAM17 ADAMTS19 ADD1 ADGRL2 ADIPOR1 AGFG2 AGO3 AGPAT1 AGPS AHNAK AHSA1 AKIRIN1 ALDH1A1 ALG3 ALPK3 AMMECR1L ANAPC16 ANKRD12 ANKRD28 ANP32B ANXA1 AP1B1 AP1G1 AP2A1 AP3B1 AP3M1 APLP2 APOL2 APP ARF1 ARF4 ARHGAP35 ARHGAP5 ARHGEF18 ARID1A ARIH2 ARL6IP1 ARNT ASPH ASXL2 ASXL3 ATAD5 ATF2 ATF4 ATF5 ATL2 ATL3 ATOSA ATP11B ATP1A1 ATP2A2 ATP5PB ATP6V1E1 ATP6V1G1 ATP7A ATP7B ATXN1 AUTS2 B3GALNT2 B3GNT5 B4GALT2 B4GALT5 BACE2 BAG3 BAG6 BAZ2A BBC3 BCAR1 BCAT1 BCL2L11 BCL2L2 BCOR BICD2 BIRC3 BIRC6 BMAL2 BMF BMI1 BMPR2 BNIP3L BPTF BRAP BRD1 BRD2 BRIX1 BRK1 BRWD1 BTBD7 BTG2 BUB1B BZW2 C18orf32 C1orf198 C1orf35 C6orf89 CABYR CAD CAND1 CANX CAPRIN1 CASC3 CASP3 CAST CAV2 CAVIN3 CBFB CCDC142 CCDC47 CCN1 CCND1 CCND2 CCNJ CCSER1 CCT3 CCT5 CD164 CD4 CD81 CDC25C CDC27 CDH2 CDK1 CDK18 CDK2AP1 CDK5R1 CDK6 CDKL5 CDKN1B CDKN1C CDKN2AIP CDKN2B CDS2 CDV3 CEBPD CELSR2 CENPT CEP170 CEP250 CEP350 CERS2 CHCHD2 CHD3 CHORDC1 CHST3 CHSY1 CIAPIN1 CILK1 CKAP2 CLASP1 CLCN3 CLDN11 CLDND1 CLIC1 CLIC4 CLN8 CLP1 CMBL CNN2 CNNM4 CNOT1 CNOT9 CNRIP1 COIL COL5A2 COPA COPZ1 CORO1A CORO1C COX15 CPD CPSF6 CREBL2 CREBZF CRKL CROT CS CSNK1G1 CSNK2A1 CSRNP2 CSTF2T CTCF CTDSPL CTDSPL2 CTNNB1 CTPS2 CTTN CUL3 CUL4A CYBB CYP1B1 DAB2IP DAG1 DAXX DAZAP1 DBN1 DBNL DCAF7 DCN DCTN5 DCUN1D1 DDAH1 DDIT4 DDX17 DDX20 DDX21 DDX3X DDX3Y DDX6 DEGS1 DEK DENR DGKE DHX15 DHX8 DICER1 DIRAS1 DKC1 DKK2 DMWD DNAJC10 DNMT3A DPH2 DPP8 DPYSL2 DST DSTYK DUSP19 DVL2 DYNC1H1 DYNC2I2 DYNLT2B DYRK1A DYRK2 E2F3 EAF1 ECPAS EEF1A1 EEF1D EEF2 EFNA1 EHD2 EIF1 EIF1AD EIF2AK1 EIF2S1 EIF3B EIF3E EIF3I EIF4EBP2 EIF4G3 EIF5A2 ELAVL2 ELF1 ELK4 ELOB ENO1 ENTPD1 EPB41L2 EPM2A ERBB3 ERC1 ERC2 ERCC4 ERLIN1 ERO1B ESF1 ESR1 ETNK1 ETS1 ETS2 ETV3 ETV5 EVL EXOSC1 EXOSC10 EZR FAABTP FAF2 FAM168B FAM199X FAM222B FAM53B FAM53C FARSA FASN FAT1 FBN3 FBXO21 FBXO28 FBXO3 FBXW2 FERMT2 FERMT3 FGF2 FICD FLNA FLT1 FMR1 FNDC3A FNDC3B FNIP2 FOS FOXC1 FOXN2 FOXO3 FOXP1 FPGS FRAT2 FRK FRS2 FSCN1 FUBP1 FUS FUT8 G3BP1 GALNT3 GANAB GATAD2B GCN1 GDI1 GDI2 GEN1 GGCT GID8 GJA1 GLO1 GLYR1 GMNN GNAI2 GNB1 GNB4 GNG12 GNS GOSR1 GPR107 GPX1 GRB10 GSE1 GTF2B GTF2E1 GTF2H1 GTF3C5 H1-10 H2AC20 H2AC4 H2AC6 H3-3B H3C1 H3C11 H3C12 H3C13 H3C14 H3C15 H3C2 H3C3 H3C4 H3C6 HADHA HAPSTR1 HCFC1 HDAC2 HDGF HDLBP HECTD1 HECTD2 HEG1 HELLS HERC2 HERC4 HES1 HES4 HEXIM1 HIPK1 HIPK2 HIPK3 HIVEP1 HMG20A HMGA1 HMGB2 HMGCS1 HMGXB4 HNRNPA0 HNRNPA1 HNRNPA2B1 HNRNPD HNRNPF HNRNPH1 HNRNPU HOOK3 HOXA10 HOXA13 HOXA9 HOXB7 HOXC10 HSP90AA1 HSP90B1 HSPA14 HSPA1A HSPA1B HSPA5 HSPA8 HTRA2 HUWE1 HYCC2 HYOU1 IARS1 ICAM1 IFIT2 IFRD1 IGFBP4 ILK INSIG1 IPO11 IPO5 IQCE IQCJ-SCHIP1 IRAK1 IRGQ IRS4 ISCA1 ITGA8 ITGB8 JAK3 JTB KARS1 KCNAB3 KCTD12 KDELR2 KDM5B KHSRP KIAA0040 KIF16B KIF3B KIF4A KIF5C KIT KITLG KLF9 KLHL15 KLHL24 KLHL27 KLHL8 KMT2C KMT2D KMT5B KPNA1 KPNA2 KPNA4 KPNA6 KPNB1 LAMC1 LAMTOR5 LARP4 LARP4B LDHA LDHB LEPROT LGALS3BP LHFPL2 LIFR LIMS1 LIN7C LMBR1 LNPEP LPCAT1 LRP10 LRP6 LRSAM1 LSM14A LTAP1 LTBP2 LYN LYRM4 LYSMD1 MACF1 MAGED1 MAML1 MAP1B MAP3K10 MAP3K4 MARK1 MARVELD1 MAZ MBD3 MBNL1 MCEE MCM3 MCM3AP MCM7 MDFIC MDH2 MDM2 MDN1 MEA1 MEGF9 MEOX2 MESD METAP2 METTL17 METTL2B MEX3A MFAP3 MFF MFN2 MGAT2 MGAT4B MIA3 MIDEAS MIDN MIEN1 MIER3 MIGA1 MINK1 MKI67 MLEC MLLT6 MME MMGT1 MMP1 MMRN1 MOB1A MORF4L1 MPZL1 MRPL19 MSH6 MSN MTA2 MTA3 MTERF4 MTF1 MTOR MTRFR MXD1 MYBL1 MYC MYH9 MYLIP MYO10 MYOF NABP2 NACC2 NAPA NAPEPLD NARS1 NCAPD2 NDFIP1 NDUFA1 NDUFB5 NDUFS1 NDUFV3 NEK7 NFATC3 NFIC NFYA NFYB NFYC NGRN NHLRC3 NHSL1 NKRF NKTR NLK NME2 NMT1 NOAZFP NOL11 NOLC1 NOP58 NOTCH2 NPTN NR2C2AP NRP1 NSD1 NSMF NT5DC2 NUCKS1 NUCLEOLIN NUF2 NUFIP2 NUP205 NUP210 NUP43 NUP58 NUP88 NUP93 OAT OAZ2 OBI1 ODC1 OLA1 ORMDL3 OSBPL8 OSTM1 OTOG OXR1 P2RX4 PABPC1 PABPC3 PACS2 PAFAH1B2 PAIP2 PALB2 PAN2 PANK3 PAQR4 PARK7 PBX2 PCBP2 PCDHGA4 PCNT PDE7B PDE8B PDGFD PDS5A PDXDC1 PEAR1 PEBP1 PEG10 PELO PER2 PEX1 PEX19 PFAS PFDN6 PFN1 PGBD4 PGK1 PHACTR4 PHC2 PHF1 PHF10 PHF12 PHF21A PIGQ PIN4 PIP5K1A PITPNA PITPNM1 PKIA PKM PKP2 PLEKHA3 PLIN3 PLOD2 PLP2 PLS3 PLXNB2 PLXND1 PMP22 POFUT1 POFUT3 POGZ POLD2 POLE POLG POLR2A POM121 POU3F2 PPAT PPFIA1 PPIA PPP1R15A PPP1R15B PPP1R2 PPP2CB PPP2R1A PPP2R2A PPP3CA PPP4R2 PPP6C PPRC1 PRDM16 PRDX4 PRELID1 PRICKLE4 PRKAA2 PRKAB2 PRMT2IP PRPS1 PRR14L PRRC2A PRRG1 PSIP1 PSMB5 PSMC4 PSMD12 PSMD4 PSME3 PTBP3 PTCD3 PTEN PTPN11 PTPRE PTPRF PTPRJ PTPRM PURB PXN QKI QSER1 RAB11FIP2 RAB1A RAB5B RAB5C RACGAP1 RAF1 RAI14 RANBP2 RAP1GAP2 RAPH1 RARS2 RASEF RASSF3 RBBP7 RBFOX2 RBM10 RBM15B RBM17 RBM28 RBM3 RBM39 RBM4 RBM6 RBMS1 RBPJ RC3H1 RC3H2 RCHY1 RCN2 RCSD1 RECK RELT RETREG3 REV3L RFC1 RFESD RFX7 RGMB RHOA RIF1 RNF10 RNF19A RNF20 RNF24 RNF26 RNF4 RNF44 RO60 RPL12 RPL15 RPL21 RPL41 RPL8 RPLP0 RPRD2 RPS14 RPS17 RPS2 RPS24 RPS7 RREB1 RRP12 SACK1D SAPCD2 SAR1A SART1 SATB1 SCAF8 SCARB2 SCD SDC1 SDC2 SDCBP SDHA SEC23A SEC24B SEC24C SECISBP2L SEH1L SELE SEMA6D SEPHS1 SERBP1 SERINC1 SERINC3 SERTAD2 SERTAD4 SESN2 SESN3 SETD1B SETD5 SF1 SF3B3 SF3B6 SFT2D2 SFT2D3 SFXN1 SGPL1 SGTA SGTB SHLD2 SIX1 SKI SKIC2 SKIC8 SLAMF6 SLC16A6 SLC20A1 SLC25A10 SLC25A36 SLC25A44 SLC30A1 SLC35A2 SLC35D1 SLC35F6 SLC37A4 SLC38A1 SLC39A6 SLC39A9 SLC40A1 SLC44A1 SLC4A7 SLC6A9 SLC71A1 SLC7A11 SLC7A6 SLF2 SMARCA4 SMARCA5 SMC1A SMCHD1 SNAP23 SNRPB SNRPD1 SNTB2 SNX4 SOD2 SON SORT1 SP2 SPAG5 SPAG9 SPARC SPATS2L SPRY4 SPRYD3 SPTBN2 SQSTM1 SREBF2 SRP68 SRRM2 SRSF2 SS18 SSR3 SSU72 STAMBP STAT5A STC1 STK39 STMN1 STRN STX3 SUCLG1 SUN2 SUPT16H SV2A TAB3 TACC1 TAF3 TAF6L TAOK1 TATDN2 TAX1BP1 TBK1 TBL1XR1 TCEAL1 TCERG1 TCF12 TCF3 TCF4 TCOF1 TENT5A TET2 TEX10 TFAP2A TFG TFRC THBS1 THOP1 TIAM1 TIAM2 TIMP2 TIMP3 TIPARP TLE3 TLE4 TLK1 TLN1 TMBIM6 TMCC1 TMED5 TMED7 TMED7-TICAM2 TMEM127 TMEM168 TMEM201 TMEM245 TMEM248 TMEM59 TMEM64 TMOD3 TNFSF10 TNIP1 TNKS2 TNPO2 TNRC18 TNRC6B TOB2 TOM1 TOMM20 TOP1 TOP3A TOPORS TOR1AIP1 TP53 TP53INP1 TPCN1 TPD52 TPD52L2 TPM2 TRAF4 TRAM1 TRAP1 TRIM28 TRIM32 TRIM33 TRIM35 TRIM5 TRIM71 TRIP12 TRMO TRPC3 TRPS1 TSC22D2 TSC22D3 TSN TSPAN13 TSPAN17 TUB TUBA1C TXLNA TXLNG TXN UBA1 UBA3 UBC UBE2D1 UBE2J1 UBE2J2 UBE2N UBE3C UBE4A UBIAD1 UBN2 UBQLN2 UBR4 UBTD2 UBXN2B UGCG UHRF1 ULK3 UNC13B UNC5C UQCR10 UROD USP15 USP18 USP28 USP34 USP36 USP8 USP9X UTP14A UTP6 VAPB VCAN VCL VCP VEZF1 VGLL4 VPS13A VPS16 VPS53 WAPL WASF2 WDR6 WDR75 WDR82 WEE1 WSB2 WWTR1 XBP1 XPO6 XRCC6 XRN1 YES1 YOD1 YPEL3 YWHAB YWHAE YWHAG YWHAH YY1 ZBTB10 ZBTB18 ZBTB33 ZBTB35 ZBTB37 ZBTB44 ZBTB5 ZBTB7A ZC3H11A ZC3H15 ZC3H7B ZCCHC14 ZCCHC24 ZCCHC9 ZEB2 ZFAND3 ZFAND6 ZFHX3 ZFP36L1 ZFP36L2 ZFR ZFYVE9 ZIK1 ZKSCAN8 ZMYND11 ZNF106 ZNF121 ZNF197 ZNF226 ZNF227 ZNF275 ZNF292 ZNF35 ZNF367 ZNF451 ZNF460 ZNF510 ZNF571 ZNF616 ZNF629 ZNF638 ZNF652 ZNF681 ZNF708 ZNF711 ZNF749 ZNF76 ZNF91 ZRANB1 ZSWIM6 ZW10 ZYX
Column: jcav10p2520s2.xlsx-total_validated_1577_genes-ZFYVE16_1
Caption: Supplementary table 1  Click here for additional data file

Paper: PMC6584338 (part 1 of 3)
